Paper: PMC5641135
Gene lists read by software from the paper's tables and supplementary files (Rummagene). Names were converted to human gene symbols, whatever the organism studied; row order is not kept.

Column: oncotarget-08-72352.nxml--Gene
Caption: 53 patients with polyps. The number of patients with non-neoplastic polyps (NNP, n = **2**)  Germline mutation list and frequency comparison found in 53 polyps patients and 50 colorectal cancer patientsAPCMLH1SMAD4CDH1NRASTotal
Genes (5): NRAS SMAD4 MLH1 APC CDH1
